Source: Rummagene, which extracts columns of genes from supplementary tables. Genes are given as human symbols even where the study used another organism, and not in the table's order.

Genes (6): SLC22A8, SLCO2B1, SLCO1B3, SLCO1B1, SLC47A1, SLCO1A2
Column: JCSM-11-1677.nxml--Transporter
Caption: , TCMCB07 inhibited substrate uptake in a dose‐dependent manner in cell cultures transfected with OATP**1**  Inhibition of prototypical substrates by TCMCB07 in HEK293 cells transfected with human transportersSLCO1A2SLCO1B1SLCO1B3SLCO2B1SLC22A2SLC22A6SLC22A8SLC47A1SLC47A2

Paper: PMC7749613
